Paper: PMC6764305
Source: Rummagene, which extracts columns of genes from supplementary tables. Genes are given as human symbols even where the study used another organism, and not in the table's order.

Column: AMS-15-37487.nxml--Polymorphism
Genes (5): CARD8 CAT GPX1 NLRP3 SOD2
